Paper: PMC11262869
Gene lists read by software from the paper's tables and supplementary files (Rummagene). Names were converted to human gene symbols, whatever the organism studied; row order is not kept.

Column: tables7_network_bbae357.xlsx-Network_1-source_node; tables7_network_bbae357.xlsx-Network_1-target_node
Genes (419): OTUB2 STUB1 SOCS3 AP2B1 IFIT3 FN1 RAP2C IL13RA1 HLA-G VCL JAK1 RSU1 LAMA5 LTBR FZD6 GRB10 WNT5A TNFRSF10B BCAP31 HLA-C SMAD3 EHD2 SMAD5 MR1 PTPN1 SLIT2 CYFIP1 ITGA5 EPHB2 POLH ERRFI1 FZD2 NRG1 LRP6 AMOTL1 SKI DAPK1 EFNA1 TOLLIP HLA-A ZYX VANGL1 NSMAF LPAR1 RHOC CCND3 GJA1 SH3KBP1 GABARAPL1 RALB YES1 LAMB1 SDC1 TRIO TEAD3 RPS6KA2 CD44 IRS1 WASF2 CD74 STAT1 TLN2 IL6R NFKBIE FTH1 MAPKAPK3 BMPR2 PEA15 PTPN12 OBSL1 WNT7B DLC1 TEAD2 STAT3 IRS2 MICALL2 ATG7 RIGI ILK PLD2 ITSN1 SRGAP2 STAT5A NFE2L2 DERL2 RYK MYL9 HLA-DPA1 OXTR GNA12 STAM TAB2 SEC31A PSME1 ISG15 ARHGAP1 MYD88 IRAK1 BAIAP2 DOCK1 BIRC3 WNT5B ARHGEF6 SOCS5 DUSP7 MLKL NLRX1 AJUBA PAK1 HLA-B LIFR STK3 UBE2B HLA-E WASL IRF7 NEDD4 MAP2K3 COL4A2 LDLR ARPC2 PARD3 ITGB5 PARVA NR3C1 ARHGDIB UBE2A MYH9 BNIP3L DHX58 HMGA2 HLA-DQB1 NFKB2 UBC GIPC1 PPP1R12C PRICKLE2 LMO7 RAC2 GNG12 IL7 HLA-DRA TRADD SQSTM1 SSH1 AMOTL2 AP2M1 PSMB10 ADCY6 EPHA4 MYO10 FGFR1 BCL10 LPXN BMP2 MYLK TNIP1 MAVS VIM RNF135 TCF7L2 CUL7 PLD1 PSMB9 ACTG1 ARPC1A ERLIN1 CD47 ETS1 EDN1 HIF1A SPTAN1 IFNGR2 RHOA FZD7 LEPR PSMB8 MAP2K1 STAT2 ARPC1B DOCK2 DUSP10 SHC1 CARD10 SYNPO PTK2 RIPK1 NBR1 CAV2 NPLOC4 COL1A1 PORCN SDC2 HFE MET LAMB2 ACTR3 COL4A1 SIRPA WWP1 NCF2 MAP1LC3B BAMBI DVL1 EPAS1 LYN EREG IKBKE CARD11 VAV1 ITGA3 ITGA6 HSPG2 IL6 UBA7 DAB2 CYLD JAK2 VAV2 SAR1B IL15 SMURF1 IL6ST ITGA2 PRNP ARAP3 RALA EXT2 MSN HBEGF MAPK7 PARVB IRF9 ROBO3 FZD4 ACTN4 AGRN AP2S1 WASF3 CTSS EGFR RASSF2 MYL12A IFIH1 PRICKLE1 ERLIN2 HLA-F GDF5 NOG ACTR2 PTGER4 ARHGAP35 ANAPC13 CHMP5 B2M BMP4 EFNB2 ITGAV SPP1 SMURF2 EPHB4 CFLAR IRF3 GABARAP TNFSF10 ITGB8 VCPIP1 PTK2B TCF7L1 YAP1 FERMT2 EIF2AK2 RBCK1 ANLN TRIM25 OTUD7B EXT1 HCLS1 CDC37 NCK1 MAPK9 BDKRB2 MAP1LC3A BMPR1A GSN GPC4 DUSP3 ACTA2 S1PR3 DKK1 CRK FZR1 SAV1 TGFA ARHGAP5 FGF2 ENAH RAC1 ACTB MAP3K14 FTL BCAR1 AURKA VASP RDX F2R GPC1 CDK6 STEAP3 TLR3 LATS2 IL7R RHOD NOD1 HGS NCKAP1 RASSF1 SOCS6 GNAI2 NF2 SPTBN1 CASP8 MAD1L1 EFNA5 ERLEC1 MECOM BNIP3 PFN1 PKN2 IL4R ACTN1 PSMB5 UBE2L6 TOM1 WHAMM LIF OPTN FLNB ADRB2 PXN RASA1 DUSP5 PICALM TNC FAS TANK BAD IL15RA PSMD5 TNIP2 ABL2 TNFRSF10D SRGAP1 CYBA RIPK3 FZD1 TLN1 CETN2 MAP2K2 ADCY9 ACVR1 RELB MYO1C RHOG THBS1 SDC4 MALT1 LIMD1 CLTC ERBB2 RGMB EPHA2 CCND1 CSNK1A1 PINK1 CASK ROBO1 IFNGR1 CHMP6 RGS14 LAMC1 THBS2 ABL1 TRIP10 PDCD6IP TNFRSF1A TGIF1 GNAI1 MAPK1 SMAD7 BIRC2 CAV1 TAX1BP1 IQGAP1 RGS3 IFIT1 TNFAIP3 PSMD2 TEAD4 SMAD6 TICAM1 WWTR1 NFKBIA HLA-DRB1 STAM2 OSMR TAP1 TRIM21 ID1 MYO6 CDKN1A STAT6 TEAD1 FADD ICAM1 ARHGEF12 GNA11 ITCH CFL2

Column: tables7_network_bbae357.xlsx-Network_2-source_node; tables7_network_bbae357.xlsx-Network_2-target_node
Genes (201): PICALM VASP DVL1 WIPF2 UBC WASF2 ALDH3B1 HCLS1 NOD1 BAIAP2 ITGB7 CHMP4B ARHGDIB ARPC5L CBLC ITCH DAB2IP TNFRSF11A LEPR GSTO2 ELMO3 RAC2 ROCK2 TRIM25 OTUD7B IRS1 GSTP1 PSMB10 PTK6 TYK2 PAK4 GSTM3 TRAF3 OTUB2 CARD11 FADD RNF128 RBCK1 ITGB8 RASA1 PTPN6 PSMB5 CYBA HDAC6 IQGAP1 RHOU JUNB RNF31 MYL12B AKR1C1 IRAK4 CRK TNFRSF10D VANGL1 TIRAP TRAF2 DHX58 TICAM1 IFNAR2 IRF7 SHARPIN EPHB2 MYO6 TRAF6 RNF135 AKR1C2 ERBB3 SOCS3 MYD88 ARHGEF1 PSME1 CD2AP STAT3 AP2A1 FGFR3 LTBR CYP2A13 BCR AKR1C3 HBEGF FGFR2 MAP2K1 BRAF TNFSF10 EREG UBE2D1 PRKCQ AKR1B10 VAV2 IKBKE NCF2 SPR EIF2AK2 TNFRSF10A ITGA6 TLR3 ITGA2 IL15RA NEDD4L MAP3K1 CBR1 COMT ERBB2 TRIM21 CYFIP1 IRF3 TNFRSF14 RIPK2 YWHAZ EPHX1 EPHA2 LAMA5 ARPC1A MAP3K5 STAT4 EPHA4 LYN PAK6 EFNB2 CHMP4C CD40 IL4R LTB RAC1 PAK1 TNIP1 TNFRSF1A IGF1R GRB7 CYP2S1 PTK2B BLNK VAV3 IL15 AKAP13 LDLR CYP2A6 LIMK2 ARRB1 TRADD PTK2 DAPP1 NCKAP1 AAMP CISH BCAP31 STAT6 CHMP2B GSS IL6R TGFA MLKL BCL10 MET FLNB MAP2K3 ACTR3C STAP2 CFLAR MAP4K2 HSD17B8 SYK WASL VAV1 CASP8 ITGB4 UNC93B1 CYP1B1 SOS1 EFNA1 CYP1A1 TANK TXN RIGI EPHB3 CARD10 PKN2 PTPRF EGFR IRS2 RIPK3 NBR1 OTUB1 NUMB TNFRSF10B ERRFI1 BATF IFNGR1 PCSK9 ABI1 TAB3 FMR1 IFIH1 DOCK1 NFKBIA EPHB4 MAOA CAV1 YES1 LDLRAP1 PIK3CB

Column: tables7_network_bbae357.xlsx-Network_3-source_node; tables7_network_bbae357.xlsx-Network_3-target_node
Genes (515): RAD23B PSMA1 NDUFB3 MRPL23 MRPL17 ERI1 EIF3L EIF3E POLR2H UTP23 IDE NDUFA3 GSPT1 LSM2 U2SURP PSMD2 GEMIN6 MRPS10 SRSF7 GADD45GIP1 NDUFB7 MRPL12 WDR36 PSMB3 RPL37A SOD1 PSMA2 MRPL34 EIF3A MRPS30 RPS23 ABCF1 RRS1 NDUFS3 GNL3 UBE2A SRSF4 EIF3B UTP3 NDUFB8 SRSF2 TCERG1 GTF2F1 METTL1 EIF1AY PDCD7 PSMD6 FXN DDX21 NOP2 RRP7A MRPS33 NDUFA6 MRPS17 KRI1 MRPL49 GFM1 DDX20 HUWE1 GFM2 PSMD11 NOP14 RPS24 CWF19L2 PSMC5 MRPL38 POLR2D NDUFA8 PWP2 SNRNP200 MRPL39 SRSF8 TXNL4B POLR2K MRPS26 PRPF19 NDUFC1 MRPL42 MRPL10 LSM7 NDUFB6 NDUFA9 SF3B4 EIF3D DDX18 MCTS1 STAM CRNKL1 SNRNP70 POLR3H UTP15 TRMT11 EIF3G LAS1L TRNAU1AP SF1 BUD13 EIF3H PRPF31 SRSF3 NDUFV3 POLR2E MRPL41 CCNH PDCD11 PSMB7 EIF1B RRP1 DHX16 EMG1 EEFSEC PRP4K MAGOHB RPL36 SYF2 EIF3J RPS16 C1D SNRNP25 ERAL1 CWC25 NDUFB9 NDUFAB1 NDUFB1 KHDRBS1 MALSU1 MRPS16 ANAPC11 FRG1 MRPL21 RPRD1A SRSF6 PSMC4 ZNF593 PPIG PHF5A PRPF38A WDR18 RPS3 MRPL15 RIOK1 PRPF3 RPL30 MRPL9 SF3A1 ZNHIT6 MRPL3 TRA2B SART3 MRRF NDUFB5 PSMD3 MPHOSPH10 MRPL16 RPS21 TRMT61A PPP1R8 GTPBP4 NDUFS6 RPL23 SNRPC EEF1A1 DCAF13 SNRPB CDC34 POLR3G AATF MRPS35 RPS6 MRPS7 DHX38 RPF1 PSMD4 POLR3C NOL11 MEPCE NDUFA1 SRRM1 SF3B5 RRP9 MRPL4 PES1 PPIL1 GPKOW MRPL48 RPL14 NOC2L NDUFA7 LSM6 AURKAIP1 MRPS18A NOA1 PRPF8 LSM10 SRRT TSFM GEMIN7 CDC5L HTATSF1 NOL6 PSMB4 EIF1AD ETF1 DDX46 MRPS25 PSMA7 SRSF1 SNRNP48 MYBBP1A RPL15 GEMIN4 RSL24D1 NDUFA12 RBM22 RRP36 RBM39 MRPL27 NDUFA11 TFB1M TXNL4A POLR2G SRSF5 SART1 PRPF40A NDUFA10 EIF5 PSMB10 STRAP LSM4 MNAT1 PTBP1 PSMD12 CWC27 NDUFB11 WDR12 BMS1 RPRD2 PSMD14 MCAT RBFA MRPL18 LUC7L2 MRPL2 NLE1 MRPL20 SF3B3 MRPL46 WDR4 LSM3 RPL31 MRPL28 NOL10 SRRM2 SNRNP35 UBE2N NOP58 DDX42 RPL4 EBNA1BP2 SF3B2 ABT1 UTP6 NDUFV1 PSMD8 NDUFS2 CLNS1A SNRPD2 MRPS22 PSMA3 MRPS34 EIF3I RBM17 CWC22 EIF1AX EEF1D RPS19 NDUFS5 IMP3 SF3B1 SF3A3 DVL2 WDR75 TEX10 MRPL32 ISY1 UBE2V2 PELP1 PA2G4 EIF5A UTP18 LSM11 PPIE MRPL54 MRPL50 EIF3M NDUFS1 MRPL33 FTSJ3 PSMB2 SUPT4H1 MRPL24 POLR2C EIF5A2 LSM5 GSPT2 PPIH C9orf78 SUGP1 RPS20 WDR43 ZNF830 RNGTT UBA52 RPL28 NDUFS8 PRPF4 YBEY RPLP2 TGS1 PUF60 WDR3 RPS11 PINX1 DENR TRMT61B MRPL51 MRPS9 DHX8 TSR1 WBP11 RRP15 SRSF10 MRPS27 ABCE1 XPC RPL27A POLR2J EIF3K RBM19 MRPL11 NOL9 RBM25 MRPL13 RBMX2 MRPL14 U2AF1 PSMB5 RBM42 RNPC3 HBS1L CDC40 RPL22 HNRNPF PSMA4 UBB BYSL MRPS2 MRPS28 UTP20 PPWD1 BRCC3 CWC15 RBM10 SEC61B PNN PSMD9 RRP1B NDUFS7 SNRNP40 MRPL19 NDUFAF1 NDUFA2 FBXO5 RNF113A PSMA6 SF3A2 SNIP1 IK NOB1 MRPS23 HGS DDX49 NDUFA5 MRPS18C MRPL45 NGDN DAP3 RPF2 RPL11 RRP8 RPL22L1 GEMIN2 MRPL55 KGD4 NDUFB10 CTNNBL1 MRPL37 METTL17 RPL10L DDX10 RIOK2 RPL13A RPS4Y1 SNRPF POLR2I UBE2K WDR46 PSMD1 RNF4 MRPL36 PSMB6 MRPL53 ACIN1 DHX37 RAD23A DDX52 MRPL1 RPS14 RPL13 CHCHD1 PRPF39 NOP56 EIF5B TRMT6 MRPL43 LUC7L NOC4L SMU1 PRPF6 RSL1D1 PQBP1 FCF1 CCNE2 GEMIN8 MFAP1 POLR2B USP39 SRPK1 PSMD13 COXFA4 KRR1 PSMD10 MRPL30 TBL3 MRPS21 RRP12 POLR2L RPS27L UTP14A HEATR1 RPL38 SNRPA MAK16 POLR2F MRPS31 MRPL44 SNRPD1 MRPL35 RPL5 RPL8 SKP2 ESF1 PTCD3 MRPS11 SMNDC1 ERH PSMB1 ZMAT2 CWF19L1 RCL1 SNRPD3 MTG1 DDX23 SNW1 RPL35A MRPS12 MRPL40 PSMC3 CHERP RPS27A SRSF9 WDR74 USP7 IWS1 GCFC2 DIMT1 GEMIN5 MRPL52 U2AF2 ACAD9 METTL15 GTPBP3 MRPL22 SNRPB2 MRPS18B SNRPE POLR3K MRPS14 MRTO4 MTIF2 RPL39L FBL IMP4 AQR UBQLN1 ZC3H15 NDUFA13 MRPL47 RPL3 NDUFB2 TFIP11 MRPS15 MRPS5 CCNE1 EXOSC10

Column: tables7_network_bbae357.xlsx-Network_4-source_node; tables7_network_bbae357.xlsx-Network_4-target_node
Genes (335): FOXK2 HDAC1 PSMA2 WDHD1 EZH2 CCNB1 NUP93 HAT1 DTL CKS2 CENPH PCID2 NUP214 CCNB2 BCOR DOT1L AURKB SRSF2 LIG3 USP14 ZW10 SPC25 ING2 RAD1 TOPBP1 CTC1 PSMB3 RMI2 NUDC BUB3 GLE1 NHEJ1 CDK2 RFC2 RAD18 NUP50 TERF2 NUP98 OIP5 PTTG1 PIAS1 BAZ1A APEX1 THOC2 CCNE1 TACC3 CDC6 WRN USP7 LIG1 FANCD2 CDC25C POLD1 NCAPH CBX2 FOXM1 BUB1B MIS18A RFC3 EME1 MKI67 POLG2 DSN1 TIPIN PRC1 RAE1 PSMA7 CENPM NUP155 BRMS1L RAD51C MDC1 CKAP5 INCENP RNF8 FANCA PSMB6 PRIM2 PSMA6 PSMA1 CDCA5 ING1 KIF14 RAD51D TERF2IP NCAPG2 SUZ12 MDM4 PSMB5 GATAD2B RPS27A NCAPD2 RBBP8 CENPL UBE2N XRCC1 PAXIP1 GATAD2A FANCF BARD1 WEE1 CHUK HDAC2 TOP3A ESPL1 USP21 BIRC5 RAD9A SKA1 MSH2 GTSE1 GSPT1 PSMD3 EXO1 ANAPC7 NUP35 GMNN BAP1 MAD2L1 RFWD3 CDCA2 PIAS4 WDR48 BRCA1 TIMELESS PKN1 MTF2 UBE3A CDC23 XRCC2 CENPW DSCC1 ESCO2 NUP133 FANCG POLE2 USP1 POLE LIN9 POLD3 NUP54 PSMA3 PSME4 BABAM1 NUP85 NUP205 HELB NSL1 PSMD6 ERCC6L NCAPD3 FANCE CBX6 CENPK PSMB2 PRKDC SRSF5 NUP88 TOP2A MCM10 PSMG2 RPS19 MCPH1 PSMC3 AURKA RNASEH2A VHL HTT RAD17 BUB1 PSMD2 MTA2 FEN1 POLD2 PRIM1 PMS1 LIN52 RNF168 DCLRE1C ANAPC10 ZWINT NUP62 CDT1 EHMT2 POLB TOP3B ANAPC5 SMC2 PSMA4 CHTF18 ATRIP RNASEH2B RPS3 SYMPK NUP210 RPA1 FANCI FANCM UBE2T MAD2L1BP PA2G4 RANBP2 RFC5 SKA3 PSMD13 RECQL4 RFC4 TPX2 PARP2 TRIP13 XRCC3 FBXW7 UIMC1 PSMB7 UBB RPA2 MSH6 HJURP PSMD4 RBBP7 PKMYT1 NUP153 POLG XPO1 SMARCA5 NASP KNTC1 CDC25A DNMT1 ITGB3BP FANCB NUP37 WDR33 MLH1 TPR NDC80 SKA2 LIN54 ATR ZRANB3 PARP1 ZWILCH BAZ1B THOC1 XPA SUV39H1 KIF11 THOC5 RMI1 CHD4 UCHL5 CCNE2 NEK2 UBE2D3 XRCC5 MYBL2 MIS12 FBXO5 SMC4 RECQL5 NUP107 AAAS DNA2 MSH3 RACGAP1 NCAPG CHD1L RRM2 CDC45 STIL POT1 POLA2 RFC1 BRIP1 CENPO RAD51 CHTF8 CHAF1A NUP160 MIS18BP1 PLK4 HUWE1 CENPQ MTA1 NUP188 FANCC AKIRIN2 EEF1A1 EED BRCC3 PCNA PMF1 CCNF KIF2A NCAPH2 ANAPC4 NUF2 POLE3 PSMC3IP CDC20 CENPA CDK1 MAD2L2 MUS81 CDCA8 UBA52 CCNA2 PSMB4 MND1 TYMS EEF2 CETN3 NUP43 DCLRE1B CHEK1 SIN3A HDAC3 BLM SKP2 RPA3 RBBP4 PLK1 ACD CHRAC1 POLA1 BRCA2 FZR1 ATAD5 UBE2C RAD52 MAPRE1 UNG BORA USP28 RAD51AP1

Column: tables7_network_bbae357.xlsx-Network_5-source_node; tables7_network_bbae357.xlsx-Network_5-target_node
Genes (197): UBE2D3 UIMC1 TIMELESS ATXN3 RMI2 PSMA2 ZRANB1 TOP3A ERCC4 HNRNPF PSMA4 RBBP8 SERBP1 MLH1 PCNA POLA1 KAT5 XRCC1 XPA PRPF40A SYNCRIP WRN RBM25 WDR48 TARDBP YEATS4 ACIN1 TNKS2 HNRNPL PHF20 KAT6B RAD9A RPA2 RMI1 TRIM27 BRPF1 FANCL PSMG2 REL APEX1 REV3L ING5 PTBP1 KLHL12 ING4 PSMD3 RFC3 EP400 MSL3 RPS3 RPA1 USP21 RNF41 KAT6A PSMA5 PSMB3 OGT FANCA XRCC5 ALYREF XRCC2 RPS27A USP28 INO80D TERF1 PELP1 ATRIP MBTD1 USP30 KAT8 GMNN PSMD4 TERF2 THOC1 TCP1 INO80 BARD1 USP8 MEAF6 RFC1 SRRT SRSF2 GCFC2 INO80C BRD8 MSH6 BCLAF1 PAXIP1 EEF2 TERF2IP UNG MSH2 KDM6A PIAS4 BRCA2 TINF2 PSMD7 CTC1 PRKDC HDAC6 RPS19 DDX5 BLM NFKBIB HLTF HNRNPH1 UBE2D2 VPS72 HELB UHRF2 ORC1 RNF8 BRCA1 UBE2N MAX UBE3A USP10 THOC2 LIG4 GTSE1 ANAPC2 MCM2 RLIM HCFC1 SKP2 ING3 SARNP HUWE1 SFPQ TNKS RUVBL2 PARP1 SRSF6 RBMX RAD17 FANCD2 UBA52 BRIP1 KANSL3 PARP2 EXO1 RFC5 ANP32E PSMA6 PSPC1 TOPBP1 MCRS1 ZNF207 ORC2 ACTR8 NCBP1 MSH3 CHD8 NFRKB DNA2 MAD2L2 SIAH2 CHEK1 CTNNBL1 YY1 PSMA1 ILF2 CDC45 DMAP1 PA2G4 NONO GSPT1 PSME4 RFC4 PSMB1 FBXO5 RNPS1 HBS1L HNRNPU POLI RNF168 HNRNPM UCHL5 REV1 UBE2K RFC2 RPS6 HNRNPK POT1 EPC2 AXIN1 ATM HNRNPA1 FAN1 HERC2 THOC6 RUVBL1 ATAD5 EIF3A EIF4A3 ABCE1 RAD51D

Column: tables7_network_bbae357.xlsx-Network_6-source_node; tables7_network_bbae357.xlsx-Network_6-target_node
Genes (78): KAT2B SNCA PRKAR2B WASF3 PINK1 PRKACA ROBO3 RRAGB MDM2 TADA3 ATM CDC42 UBC FGD1 ERCC2 ADCY9 CYLD PKIA SMO GTF2H1 RHOA TSC1 DOCK7 OTUD5 EVL ARHGEF6 HIF1A ARHGEF25 RHOG KCNMA1 CD4 NPLOC4 RRAGC RHEB PRKAA2 ACTG1 ITGA5 MSN LEF1 RPTOR CETN2 ROBO1 ENAH GLI3 SLIT2 AKT1S1 DOCK10 COPS8 ARPC5 SRGAP2 MYH10 TIAM1 PREX1 ITSN1 ACTR3 ACTR2 ILK SIK2 PRKACB RRAGD FLCN FGF2 TBC1D7 PSMD2 ROCK1 ARNT2 YWHAH RRAGA CUL1 UCHL1 CSNK1E COPS7A PPP1R12A XPC PRKAR1A FMNL2 RNF216 ELMO2

Column: tables7_network_bbae357.xlsx-Network_7-source_node; tables7_network_bbae357.xlsx-Network_7-target_node
Genes (65): PRKAR1A SOCS4 CDC34 PKIA ITPR1 MTMR6 ULK2 PLCG1 RNF20 PIP4K2A CDIPT WDR19 CBLB ENY2 TRIM23 CCT6A PLCB4 TP53BP1 CYLD RB1 AKT3 PRKAR2B COPS8 ITPKB TAF9B UBE2B CCNA1 PTPN11 PPP3CC MAP3K7 INPP5E PRKACB PI4KA JAK2 SNCA GHR INSR WDR35 FYN MAP3K3 TSC1 ATM MINPP1 PLAA ANK2 PPP3CB PIK3CD HDAC6 PIP4K2B USP9X IKBKB TIAM1 KIT TAF6 UCHL1 ROCK1 SYNJ1 UBQLN2 MTMR9 RAF1 POLI USP46 UBB PIK3R1 PIK3C3
